Paper: PMC9578707 (part 9 of 11)
Gene lists read by software from the paper's tables and supplementary files (Rummagene). Names were converted to human gene symbols, whatever the organism studied; row order is not kept.

Column: elife-81398-fig2-data4.xlsx-S0066-A2-Symbol; elife-81398-fig2-data4.xlsx-S0080-A2-Symbol
Genes (1431): AASDH, ABCA13, ABCC11, ABCG2, ABHD1, ABHD16A, ABHD3, ACER3, ACKR2, ACKR3, ACKR4, ACKR5, ADGRA1, ADGRA2, ADGRA3, ADGRB1, ADGRB2, ADGRB3, ADGRD1, ADGRD2, ADGRE1, ADGRE2, ADGRE3, ADGRF1, ADGRF3, ADGRF4, ADGRF5, ADGRG1, ADGRG2, ADGRG3, ADGRG4, ADGRG5, ADGRG6, ADGRG7, ADGRL1, ADGRL2, ADGRL3, ADGRL4, ADGRV1, ADIPOR1, ADIPOR2, ADORA1, ADORA2A, ADORA2B, ADORA3, ADRA1A, ADRA1B, ADRA1D, ADRA2A, ADRA2B, ADRA2C, ADRB1, ADRB2, ADRB3, ADTRP, AGTR2, AGTRAP, AIG1, ALDH16A1, ALOX5AP, AMFR, ANO10, ANO3, ANO4, ANO5, ANO7, ANO8, APH1A, APH1B, APLNR, APOL1, APOL2, APOL6, APOLD1, ARSF, ARSH, ARSL, ASTN1, ASTN2, ATRAID, ATRN, ATRNL1, AUP1, AVPR1A, BDKRB1, BDKRB2, BEST3, BEST4, BFAR, BMPR2, BRI3, BRI3BP, BRS3, BSCL2, BTN2A2, C3AR1, C5AR1, C5AR2, CALCR, CALHM5, CASD1, CATSPERQ, CCDC51, CCKAR, CCKBR, CCR1, CCR10, CCR2, CCR3, CCR4, CCR5, CCR6, CCR7, CCR8, CCR9, CCRL2, CD151, CD19, CD200, CD34, CD36, CD37, CD47, CD53, CD63, CD81, CD82, CD9, CDAN1, CDH11, CELSR1, CELSR2, CELSR3, CKLF, CKLF-CMTM1, CLEC7A, CLPTM1, CLPTM1L, CLRN1, CLRN2, CLRN3, CMKLR1, CMKLR2, CMTM1, CMTM2, CMTM3, CMTM4, CMTM5, CMTM6, CMTM7, CMTM8, CNIH1, CNIH2, CNIH3, CNIH4, CNR1, CNR2, CRHR1, CRHR2, CTAGE1, CWH43, CX3CR1, CXCR1, CXCR2, CXCR3, CXCR4, CXCR5, CXCR6, CYSLTR1, CYSLTR2, DAPL1, DCST1, DCST2, DCSTAMP, DDR1, DENND4B, DENND4C, DENND5A, DENND5B, DERL2, DERL3, DIP2A, DIP2C, DISP1, DISP2, DISP3, DMAC1, DNAJC13, DNAJC14, DNAJC22, DNAJC25, DPY19L1, DPY19L2, DPY19L3, DPY19L4, DRD1, DRD2, DRD3, DRD4, DRD5, DSEL, DUOXA1, DUOXA2, EDNRA, EDNRB, EMP1, EMP2, EMP3, ENDOD1, ENTREP2, ENTREP3, EPHA1, EPHA3, EPHA4, EPHA5, EPHA8, EPHB2, EPHB6, EPSTI1, ERVFRD-1, ERVV-2, ESYT1, EVI5, EVI5L, F2R, F2RL1, F2RL2, F2RL3, FAABTP, FAIM2, FAM234B, FFAR1, FFAR2, FFAR3, FFAR4, FITM1, FITM2, FMR1NB, FPR1, FPR2, FPR3, FSHR, FZD1, FZD10, FZD2, FZD3, FZD4, FZD5, FZD6, FZD7, FZD8, FZD9, GABBR1, GABBR2, GABRA1, GABRA2, GABRA3, GABRA4, GABRA5, GABRA6, GABRB1, GABRB2, GABRB3, GABRD, GABRE, GABRG1, GABRG2, GABRG3, GABRP, GABRQ, GABRR1, GABRR2, GABRR3, GALR1, GALR2, GALR3, GCGR, GDAP1, GDAP1L1, GHITM, GHRHR, GHSR, GIPR, GLP1R, GLP2R, GNRHR, GPBAR1, GPER1, GPHRA, GPHRB, GPM6A, GPM6B, GPR101, GPR107, GPR108, GPR119, GPR12, GPR132, GPR135, GPR137, GPR137B, GPR137C, GPR139, GPR141, GPR142, GPR143, GPR146, GPR148, GPR149, GPR15, GPR150, GPR151, GPR152, GPR153, GPR155, GPR156, GPR157, GPR158, GPR160, GPR161, GPR162, GPR17, GPR171, GPR173, GPR176, GPR179, GPR18, GPR180, GPR183, GPR19, GPR20, GPR21, GPR22, GPR25, GPR26, GPR27, GPR3, GPR31, GPR32, GPR33, GPR34, GPR35, GPR37, GPR37L1, GPR39, GPR4, GPR45, GPR50, GPR52, GPR55, GPR6, GPR61, GPR62, GPR63, GPR65, GPR68, GPR75, GPR78, GPR82, GPR83, GPR84, GPR85, GPR87, GPR88, GPRC5A, GPRC5B, GPRC5C, GPRC5D, GPRC6A, GRM1, GRPR, GSG1L, HCAR1, HCAR2, HCAR3, HCRTR1, HCRTR2, HEATR5A, HEPACAM2, HEPH, HHAT, HHATL, HIGD1A, HIGD1B, HIGD1C, HIGD2A, HLA-F, HRH1, HRH2, HRH3, HRH4, HTR1A, HTR1B, HTR1D, HTR1E, HTR1F, HTR2A, HTR2B, HTR2C, HTR3A, HTR3B, HTR3C, HTR3E, HTR4, HTR5A, HTR6, HTR7, HTT, IFI27, IFITM1, IFITM10, IFITM2, IFITM3, IFITM5, IFNAR2, IGSF1, IL23R, IL9R, INSIG1, INSIG2, INTS1, INTS14, ITPR2, ITPR3, ITPRIPL1, JAGN1, JKAMP, KIAA1549, KIDINS220, KIR2DL4, KISS1R, KLB, KNCN, LBR, LDAF1, LEMD2, LEMD3, LEPR, LEPROT, LEPROTL1, LETMD1, LGR4, LGR5, LGR6, LHCGR, LHFPL1, LHFPL2, LHFPL3, LHFPL4, LHFPL6, LHFPL7, LILRB1, LIM2, LMBR1, LMBR1L, LPAR1, LPAR2, LPAR3, LPAR5, LPAR6, LRRC37B, LRRC55, LSR, LTB4R, LTB4R2, LYSET, MADD, MAL, MAL2, MALL, MARVELD1, MARVELD2, MAS1, MAS1L, MC1R, MC2R, MC3R, MC4R, MC5R, MCHR1, MCHR2, MCTP1, MCTP2, MED24, MFSD1, MFSD11, MFSD12, MFSD2B, MFSD6, MIA3, MIMS2, MIP, MLNR, MOG, MOSPD1, MOSPD3, MPDU1, MRGPRD, MRGPRE, MRGPRF, MRGPRG, MRGPRX1, MRGPRX2, MRGPRX3, MRGPRX4, MS4A1, MS4A12, MS4A13, MS4A14, MS4A15, MS4A18, MS4A2, MS4A3, MS4A4A, MS4A4E, MS4A5, MS4A6A, MS4A6E, MS4A7, MS4A8, MTNR1A, MTNR1B, MYADM, MYADML2, MYMK, NAA25, NALF1, NALF2, NAT14, NCAM2, NCKAP1, NCKAP1L, NCKIPSD, NDC1, NEMP1, NEMP2, NINJ1, NINJ2, NKG7, NKPD1, NMBR, NMUR1, NMUR2, NPBWR1, NPBWR2, NPC1L1, NPFFR1, NPFFR2, NPSR1, NPY1R, NPY2R, NPY4R, NPY5R, NRG3, NRSN1, NRSN2, NTSR1, NTSR2, OCIAD1, OCLN, OCSTAMP, OPN1MW, OPN1MW2, OPN1SW, OPN3, OPN5, OPRD1, OPRK1, OPRL1, OPRM1, OR10A2, OR10A3, OR10A4, OR10A5, OR10A6, OR10A7, OR10AD1, OR10AG1, OR10C1, OR10G2, OR10G3, OR10G4, OR10G7, OR10G8, OR10G9, OR10H1, OR10H2, OR10H3, OR10H4, OR10J1, OR10J5, OR10K1, OR10K2, OR10P1, OR10Q1, OR10R2, OR10S1, OR10T2, OR10V1, OR10W1, OR10X1, OR10Z1, OR11A1, OR11G2, OR11H4, OR11H6, OR11L1, OR12D2, OR12D3, OR13A1, OR13C2, OR13C3, OR13C4, OR13C5, OR13C8, OR13C9, OR13D1, OR13F1, OR13G1, OR13H1, OR13J1, OR14A16, OR14C36, OR14I1, OR14J1, OR1A1, OR1A2, OR1B1, OR1C1, OR1D2, OR1D5, OR1E1, OR1E2, OR1F1, OR1G1, OR1I1, OR1J1, OR1J2, OR1J4, OR1K1, OR1L1, OR1L3, OR1L4, OR1L6, OR1L8, OR1N1, OR1N2, OR1Q1, OR1S1, OR1S2, OR2A1, OR2A12, OR2A14, OR2A2, OR2A25, OR2A42, OR2AE1, OR2AG1, OR2AG2, OR2AP1, OR2AT4, OR2B11, OR2B3, OR2B6, OR2C3, OR2D2, OR2D3, OR2F1, OR2F2, OR2G2, OR2G3, OR2G6, OR2H1, OR2H2, OR2J2, OR2J3, OR2K2, OR2L13, OR2L2, OR2L3, OR2L5, OR2L8, OR2M2, OR2M3, OR2M4, OR2M5, OR2M7, OR2S2, OR2T1, OR2T10, OR2T11, OR2T12, OR2T2, OR2T27, OR2T29, OR2T3, OR2T33, OR2T34, OR2T35, OR2T4, OR2T5, OR2T6, OR2T8, OR2V1, OR2V2, OR2W1, OR2W3, OR2Y1, OR2Z1, OR3A1, OR3A2, OR3A3, OR4A15, OR4A16, OR4A47, OR4A5, OR4B1, OR4C11, OR4C12, OR4C13, OR4C15, OR4C16, OR4C3, OR4C46, OR4C6, OR4D1, OR4D10, OR4D11, OR4D2, OR4D5, OR4D6, OR4D9, OR4E2, OR4F15, OR4F17, OR4F5, OR4F6, OR4K1, OR4K13, OR4K14, OR4K15, OR4K17, OR4K2, OR4K5, OR4L1, OR4M1, OR4M2, OR4N2, OR4N4, OR4N5, OR4P4, OR4Q3, OR4S1, OR4S2, OR4X1, OR4X2, OR51A2, OR51A4, OR51A7, OR51B2, OR51B4, OR51B5, OR51B6, OR51D1, OR51E1, OR51E2, OR51F1, OR51F2, OR51G1, OR51G2, OR51I1, OR51I2, OR51L1, OR51M1, OR51Q1, OR51S1, OR51T1, OR51V1, OR52A1, OR52A5, OR52B2, OR52B4, OR52B6, OR52D1, OR52E2, OR52E4, OR52E6, OR52E8, OR52H1, OR52I1, OR52I2, OR52J3, OR52K1, OR52K2, OR52L1, OR52M1, OR52N1, OR52N2, OR52N4, OR52N5, OR52R1, OR52W1, OR56A1, OR56A3, OR56A4, OR56A5, OR56B1, OR56B4, OR5A1, OR5A2, OR5AC2, OR5AK2, OR5AN1, OR5AP2, OR5AR1, OR5AS1, OR5AU1, OR5B12, OR5B17, OR5B2, OR5B21, OR5B3, OR5C1, OR5D13, OR5D14, OR5D16, OR5D18, OR5F1, OR5H1, OR5H14, OR5H15, OR5H2, OR5H6, OR5I1, OR5J2, OR5K1, OR5K2, OR5K3, OR5K4, OR5L1, OR5L2, OR5M1, OR5M10, OR5M11, OR5M3, OR5M8, OR5M9, OR5P2, OR5P3, OR5T1, OR5T2, OR5T3, OR5V1, OR5W2, OR6A2, OR6B1, OR6B2, OR6B3, OR6C1, OR6C2, OR6C3, OR6C4, OR6C6, OR6C68, OR6C70, OR6C74, OR6C75, OR6C76, OR6F1, OR6K2, OR6K3, OR6K6, OR6M1, OR6N1, OR6N2, OR6P1, OR6Q1, OR6S1, OR6T1, OR6V1, OR6X1, OR6Y1, OR7A10, OR7A17, OR7A5, OR7C1, OR7C2, OR7D2, OR7D4, OR7E24, OR7G2, OR8A1, OR8B12, OR8B2, OR8B3, OR8B4, OR8B8, OR8D1, OR8D2, OR8D4, OR8G1, OR8G5, OR8H1, OR8H2, OR8H3, OR8I2, OR8J1, OR8J3, OR8K1, OR8K3, OR8K5, OR8S1, OR8U1, OR8U3, OR9A2, OR9A4, OR9G1, OR9G4, OR9I1, OR9K2, OR9Q1, OR9Q2, OTOP1, OTOP2, OTOP3, OXER1, OXGR1, OXTR, P2RY1, P2RY10, P2RY11, P2RY12, P2RY13, P2RY14, P2RY2, P2RY4, P2RY6, P2RY8, PACC1, PAQR3, PAQR4, PAQR5, PAQR6, PAQR7, PAQR8, PAQR9, PARVB, PCDH11Y, PCDH20, PCDHA10, PCDHA9, PCDHGA9, PCDHGC3, PCNX1, PCNX2, PCNX3, PCNX4, PDPN, PEDS1, PEDS1-UBE2V1, PERP, PGAP4, PGAP6, PHLDB2, PKD1, PKD2L2, PKDREJ, PLLP, PLPP1, PLPP2, PLPP4, PLPP5, PLPP6, PLPP7, PMP22, POLR1E, POPDC1, POPDC2, POPDC3, PPAN-P2RY11, PRAF2, PREB, PRLHR, PROKR1, PROKR2, PROM1, PROM2, PRPH2, PRRT1, PRRT2, PRRT3, PRRT4, PSEN1, PSEN2, PSENEN, PTAFR, PTCH1, PTCH2, PTCHD1, PTCHD3, PTCHD4, PTCRA, PTGDR, PTGDR2, PTGER1, PTGER2, PTGER3, PTGER4, PTGFR, PTGIR, PTH1R, PTH2R, PTPRO, QRFPR, RABAC1, REEP2, REEP3, REEP4, REEP5, REEP6, RETREG2, RETREG3, RGR, RNF103, RNF121, RNF130, RNF139, RNF145, RNF170, RNF175, RNF182, RNF185, RNF186, RNF19A, RNF19B, RNF213, RNF215, RNF217, RNF26, RNF5, RNFT1, RNFT2, ROM1, RRH, RXFP1, RXFP2, RXFP3, RXFP4, RYR3, S1PR2, S1PR3, S1PR4, S1PR5, SACM1L, SAMD8, SCTR, SEL1L3, SELENOP, SERINC1, SERINC2, SERINC3, SERINC4, SERINC5, SEZ6, SLC33A2, SLC35D4, SLC49A3, SLC49A4, SLC60A1, SLC60A2, SLC61A1, SLC66A2, SLC66A3, SLC67A2, SLC71A1, SLC71A2, SLC75A1, SLC9D1, SMG5, SMIM7, SMO, SPAG4, SPAG9, SPNS3, SSPN, SSTR1, SSTR2, SSTR3, SSTR4, SSTR5, ST7, ST7L, STARD3, STARD3NL, STIMATE, STIMATE-MUSTN1, STING1, STX17, SUCNR1, SV2A, SV2B, SV2C, SVOP, SVOPL, SYNDIG1, SYNDIG1L, SYNGR1, SYNGR2, SYNGR3, SYNGR4, SYNPR, SYPL1, SYPL2, SYS1, SYVN1, TAAR1, TAAR2, TAAR5, TAAR6, TAAR8, TAAR9, TACR1, TACR2, TACR3, TAOK2, TAPT1, TAS1R1, TAS1R2, TAS1R3, TAS2R1, TAS2R10, TAS2R13, TAS2R14, TAS2R16, TAS2R19, TAS2R20, TAS2R3, TAS2R30, TAS2R31, TAS2R38, TAS2R39, TAS2R4, TAS2R40, TAS2R41, TAS2R42, TAS2R43, TAS2R46, TAS2R5, TAS2R50, TAS2R60, TAS2R7, TAS2R8, TAS2R9, TBC1D19, TBC1D20, TBC1D32, TBC1D8, TBXA2R, TCIRG1, TEDDM1, TEX2, TEX261, TEX28, TIGIT, TLCD1, TLCD2, TLCD3A, TLCD4, TLCD4-RWDD3, TLCD5, TLR9, TM2D1, TM2D2, TM2D3, TM4SF1, TM4SF18, TM4SF19, TM4SF20, TM4SF4, TM4SF5, TM6SF1, TM6SF2, TM7SF3, TM9SF1, TM9SF3, TMBIM1, TMCC1, TMCC2, TMCC3, TMCO1, TMCO4, TMEFF2, TMEM100, TMEM101, TMEM106C, TMEM107, TMEM109, TMEM114, TMEM115, TMEM116, TMEM117, TMEM120A, TMEM120B, TMEM121, TMEM121B, TMEM125, TMEM126B, TMEM127, TMEM128, TMEM129, TMEM131, TMEM134, TMEM135, TMEM138, TMEM140, TMEM141, TMEM144, TMEM145, TMEM147, TMEM14A, TMEM14B, TMEM14C, TMEM150A, TMEM150B, TMEM150C, TMEM151A, TMEM151B, TMEM156, TMEM160, TMEM161A, TMEM161B, TMEM164, TMEM167B, TMEM168, TMEM169, TMEM17, TMEM170A, TMEM170B, TMEM171, TMEM174, TMEM175, TMEM176A, TMEM176B, TMEM177, TMEM178B, TMEM179, TMEM179B, TMEM18, TMEM181, TMEM182, TMEM184A, TMEM184B, TMEM184C, TMEM185A, TMEM185B, TMEM186, TMEM187, TMEM196, TMEM198, TMEM200A, TMEM200B, TMEM200C, TMEM201, TMEM202, TMEM203, TMEM204, TMEM205, TMEM209, TMEM212, TMEM214, TMEM215, TMEM216, TMEM217, TMEM218, TMEM219, TMEM220, TMEM221, TMEM222, TMEM223, TMEM225, TMEM229A, TMEM229B, TMEM230, TMEM232, TMEM233, TMEM235, TMEM236, TMEM237, TMEM238, TMEM239, TMEM242, TMEM244, TMEM245, TMEM247, TMEM248, TMEM253, TMEM254, TMEM255A, TMEM255B, TMEM256, TMEM258, TMEM259, TMEM26, TMEM260, TMEM270, TMEM278, TMEM31, TMEM33, TMEM35A, TMEM35B, TMEM37, TMEM38A, TMEM38B, TMEM39A, TMEM39B, TMEM40, TMEM41A, TMEM41B, TMEM42, TMEM43, TMEM44, TMEM45A, TMEM45B, TMEM47, TMEM50A, TMEM50B, TMEM54, TMEM60, TMEM62, TMEM63A, TMEM63C, TMEM65, TMEM67, TMEM68, TMEM69, TMEM70, TMEM71, TMEM72, TMEM74, TMEM74B, TMEM79, TMEM80, TMEM82, TMEM86A, TMEM87A, TMEM87B, TMEM88, TMEM91, TMEM94, TMEM97, TMPPE, TMTC1, TMTC2, TMTC3, TMTC4, TMUB1, TMUB2, TMX2, TNFRSF10A, TNFRSF10D, TP53I11, TPRA1, TRAM1, TRAM1L1, TRAM2, TRARG1, TSC1, TSHR, TSPAN1, TSPAN10, TSPAN11, TSPAN12, TSPAN13, TSPAN14, TSPAN15, TSPAN16, TSPAN17, TSPAN18, TSPAN19, TSPAN2, TSPAN3, TSPAN31, TSPAN32, TSPAN33, TSPAN4, TSPAN5, TSPAN6, TSPAN7, TSPAN8, TSPAN9, TTC39A, TTC39B, TTC39C, TTYH3, TVP23C-CDRT4, UMOD, UNC50, UNC93A, UNC93B1, UPK1A, UPK1B, UTS2R, VANGL1, VANGL2, VEZT, VIPR1, VIPR2, VMA12, VMP1, VN1R1, VN1R4, VTCN1, WLS, WNT2B, XCR1, XKR4, XKR5, XKR6, XKR7, XKR8, XKR9, XPR1, YIF1A, YIF1B, YIPF1, YIPF2, YIPF4, YIPF5, YIPF6, YIPF7, ZFTRAF1

Column: elife-81398-fig2-data4.xlsx-S0069-A2-Symbol
Genes (1432): AASDH, ABCA13, ABCC11, ABCG2, ABHD1, ABHD16A, ABHD3, ACER3, ACKR2, ACKR3, ACKR4, ACKR5, ADGRA1, ADGRA2, ADGRA3, ADGRB1, ADGRB2, ADGRB3, ADGRD1, ADGRD2, ADGRE1, ADGRE2, ADGRE3, ADGRF1, ADGRF3, ADGRF4, ADGRF5, ADGRG1, ADGRG2, ADGRG3, ADGRG4, ADGRG5, ADGRG6, ADGRG7, ADGRL1, ADGRL2, ADGRL3, ADGRL4, ADGRV1, ADIPOR1, ADIPOR2, ADORA1, ADORA2A, ADORA2B, ADORA3, ADRA1A, ADRA1B, ADRA1D, ADRA2A, ADRA2B, ADRA2C, ADRB1, ADRB2, ADRB3, ADTRP, AGTR2, AGTRAP, AIG1, ALDH16A1, ALOX5AP, AMFR, ANO10, ANO3, ANO4, ANO5, ANO7, ANO8, APH1A, APH1B, APLNR, APOL1, APOL2, APOL6, APOLD1, ARSF, ARSH, ARSL, ASTN1, ASTN2, ATRAID, ATRN, ATRNL1, AUP1, AVPR1A, BDKRB1, BDKRB2, BEST3, BEST4, BFAR, BMPR2, BRI3, BRI3BP, BRS3, BSCL2, BTN2A2, C3AR1, C5AR1, C5AR2, CALCR, CALHM5, CASD1, CATSPERQ, CCDC51, CCKAR, CCKBR, CCR1, CCR10, CCR2, CCR3, CCR4, CCR5, CCR6, CCR7, CCR8, CCR9, CCRL2, CD151, CD19, CD200, CD34, CD36, CD37, CD47, CD53, CD63, CD81, CD82, CD9, CDAN1, CDH11, CELSR1, CELSR2, CELSR3, CKLF, CKLF-CMTM1, CLEC7A, CLPTM1, CLPTM1L, CLRN1, CLRN2, CLRN3, CMKLR1, CMKLR2, CMTM1, CMTM2, CMTM3, CMTM4, CMTM5, CMTM6, CMTM7, CMTM8, CNIH1, CNIH2, CNIH3, CNIH4, CNR1, CNR2, CRHR1, CRHR2, CTAGE1, CWH43, CX3CR1, CXCR1, CXCR2, CXCR3, CXCR4, CXCR5, CXCR6, CYSLTR1, CYSLTR2, DAPL1, DCST1, DCST2, DCSTAMP, DDR1, DENND4B, DENND4C, DENND5A, DENND5B, DERL2, DERL3, DIP2A, DIP2C, DISP1, DISP2, DISP3, DMAC1, DNAJC13, DNAJC14, DNAJC22, DNAJC25, DPY19L1, DPY19L2, DPY19L3, DPY19L4, DRD1, DRD2, DRD3, DRD4, DRD5, DSEL, DUOXA1, DUOXA2, EDNRA, EDNRB, EMP1, EMP2, EMP3, ENDOD1, ENTREP2, ENTREP3, EPHA1, EPHA3, EPHA4, EPHA5, EPHA8, EPHB2, EPHB6, EPSTI1, ERVFRD-1, ERVV-2, ESYT1, EVI5, EVI5L, F2R, F2RL1, F2RL2, F2RL3, FAABTP, FAIM2, FAM234B, FFAR1, FFAR2, FFAR3, FFAR4, FITM1, FITM2, FMR1NB, FPR1, FPR2, FPR3, FSHR, FZD1, FZD10, FZD2, FZD3, FZD4, FZD5, FZD6, FZD7, FZD8, FZD9, GABBR1, GABBR2, GABRA1, GABRA2, GABRA3, GABRA4, GABRA5, GABRA6, GABRB1, GABRB2, GABRB3, GABRD, GABRE, GABRG1, GABRG2, GABRG3, GABRP, GABRQ, GABRR1, GABRR2, GABRR3, GALR1, GALR2, GALR3, GCGR, GDAP1, GDAP1L1, GHITM, GHRHR, GHSR, GIPR, GLP1R, GLP2R, GNRHR, GPBAR1, GPER1, GPHRA, GPHRB, GPM6A, GPM6B, GPR101, GPR107, GPR108, GPR119, GPR12, GPR132, GPR135, GPR137, GPR137B, GPR137C, GPR139, GPR141, GPR142, GPR143, GPR146, GPR148, GPR149, GPR15, GPR150, GPR151, GPR152, GPR153, GPR155, GPR156, GPR157, GPR158, GPR160, GPR161, GPR162, GPR17, GPR171, GPR173, GPR176, GPR179, GPR18, GPR180, GPR183, GPR19, GPR20, GPR21, GPR22, GPR25, GPR26, GPR27, GPR3, GPR31, GPR32, GPR33, GPR34, GPR35, GPR37, GPR37L1, GPR39, GPR4, GPR45, GPR50, GPR52, GPR55, GPR6, GPR61, GPR62, GPR63, GPR65, GPR68, GPR75, GPR78, GPR82, GPR83, GPR84, GPR85, GPR87, GPR88, GPRC5A, GPRC5B, GPRC5C, GPRC5D, GPRC6A, GRM1, GRPR, GSG1L, HCAR1, HCAR2, HCAR3, HCRTR1, HCRTR2, HEATR5A, HEPACAM2, HEPH, HHAT, HHATL, HIGD1A, HIGD1B, HIGD1C, HIGD2A, HLA-F, HRH1, HRH2, HRH3, HRH4, HTR1A, HTR1B, HTR1D, HTR1E, HTR1F, HTR2A, HTR2B, HTR2C, HTR3A, HTR3B, HTR3C, HTR3E, HTR4, HTR5A, HTR6, HTR7, HTT, IFI27, IFITM1, IFITM10, IFITM2, IFITM3, IFITM5, IFNAR2, IGSF1, IL23R, IL9R, INSIG1, INSIG2, INTS1, INTS14, ITPR2, ITPR3, ITPRIPL1, JAGN1, JKAMP, KIAA1549, KIDINS220, KIR2DL4, KISS1R, KLB, KNCN, LBR, LDAF1, LEMD2, LEMD3, LEPR, LEPROT, LEPROTL1, LETMD1, LGR4, LGR5, LGR6, LHCGR, LHFPL1, LHFPL2, LHFPL3, LHFPL4, LHFPL6, LHFPL7, LILRB1, LIM2, LMBR1, LMBR1L, LPAR1, LPAR2, LPAR3, LPAR5, LPAR6, LRRC37B, LRRC55, LSR, LTB4R, LTB4R2, LYSET, MADD, MAL, MAL2, MALL, MARVELD1, MARVELD2, MAS1, MAS1L, MC1R, MC2R, MC3R, MC4R, MC5R, MCHR1, MCHR2, MCTP1, MCTP2, MED24, MFSD1, MFSD11, MFSD12, MFSD2B, MFSD6, MIA3, MIMS2, MIP, MLNR, MOG, MOSPD1, MOSPD3, MPDU1, MRGPRD, MRGPRE, MRGPRF, MRGPRG, MRGPRX1, MRGPRX2, MRGPRX3, MRGPRX4, MS4A1, MS4A12, MS4A13, MS4A14, MS4A15, MS4A18, MS4A2, MS4A3, MS4A4A, MS4A4E, MS4A5, MS4A6A, MS4A6E, MS4A7, MS4A8, MTNR1A, MTNR1B, MYADM, MYADML2, MYMK, NAA25, NALF1, NALF2, NAT14, NCAM2, NCKAP1, NCKAP1L, NCKIPSD, NDC1, NEMP1, NEMP2, NINJ1, NINJ2, NKG7, NKPD1, NMBR, NMUR1, NMUR2, NPBWR1, NPBWR2, NPC1L1, NPFFR1, NPFFR2, NPSR1, NPY1R, NPY2R, NPY4R, NPY5R, NRG3, NRSN1, NRSN2, NTSR1, NTSR2, OCIAD1, OCLN, OCSTAMP, OPN1MW, OPN1MW2, OPN1SW, OPN3, OPN5, OPRD1, OPRK1, OPRL1, OPRM1, OR10A2, OR10A3, OR10A4, OR10A5, OR10A6, OR10A7, OR10AD1, OR10AG1, OR10C1, OR10G2, OR10G3, OR10G4, OR10G7, OR10G8, OR10G9, OR10H1, OR10H2, OR10H3, OR10H4, OR10J1, OR10J5, OR10K1, OR10K2, OR10P1, OR10Q1, OR10R2, OR10S1, OR10T2, OR10V1, OR10W1, OR10X1, OR10Z1, OR11A1, OR11G2, OR11H4, OR11H6, OR11L1, OR12D2, OR12D3, OR13A1, OR13C2, OR13C3, OR13C4, OR13C5, OR13C8, OR13C9, OR13D1, OR13F1, OR13G1, OR13H1, OR13J1, OR14A16, OR14C36, OR14I1, OR14J1, OR1A1, OR1A2, OR1B1, OR1C1, OR1D2, OR1D5, OR1E1, OR1E2, OR1F1, OR1G1, OR1I1, OR1J1, OR1J2, OR1J4, OR1K1, OR1L1, OR1L3, OR1L4, OR1L6, OR1L8, OR1N1, OR1N2, OR1Q1, OR1S1, OR1S2, OR2A1, OR2A12, OR2A14, OR2A2, OR2A25, OR2A42, OR2A5, OR2AE1, OR2AG1, OR2AG2, OR2AP1, OR2AT4, OR2B11, OR2B3, OR2B6, OR2C3, OR2D2, OR2D3, OR2F1, OR2F2, OR2G2, OR2G3, OR2G6, OR2H1, OR2H2, OR2J2, OR2J3, OR2K2, OR2L13, OR2L2, OR2L3, OR2L5, OR2L8, OR2M2, OR2M3, OR2M4, OR2M5, OR2M7, OR2S2, OR2T1, OR2T10, OR2T11, OR2T12, OR2T2, OR2T27, OR2T29, OR2T3, OR2T33, OR2T34, OR2T35, OR2T4, OR2T5, OR2T6, OR2T8, OR2V1, OR2V2, OR2W1, OR2W3, OR2Y1, OR2Z1, OR3A1, OR3A2, OR3A3, OR4A15, OR4A16, OR4A47, OR4A5, OR4B1, OR4C11, OR4C12, OR4C13, OR4C15, OR4C16, OR4C3, OR4C46, OR4C6, OR4D1, OR4D10, OR4D11, OR4D2, OR4D5, OR4D6, OR4D9, OR4E2, OR4F15, OR4F17, OR4F5, OR4F6, OR4K1, OR4K13, OR4K14, OR4K15, OR4K17, OR4K2, OR4K5, OR4L1, OR4M1, OR4M2, OR4N2, OR4N4, OR4N5, OR4P4, OR4Q3, OR4S1, OR4S2, OR4X1, OR4X2, OR51A2, OR51A4, OR51A7, OR51B2, OR51B4, OR51B5, OR51B6, OR51D1, OR51E1, OR51E2, OR51F1, OR51F2, OR51G1, OR51G2, OR51I1, OR51I2, OR51L1, OR51M1, OR51Q1, OR51S1, OR51T1, OR51V1, OR52A1, OR52A5, OR52B2, OR52B4, OR52B6, OR52D1, OR52E2, OR52E4, OR52E6, OR52E8, OR52H1, OR52I1, OR52I2, OR52J3, OR52K1, OR52K2, OR52L1, OR52M1, OR52N1, OR52N2, OR52N4, OR52N5, OR52R1, OR52W1, OR56A1, OR56A3, OR56A4, OR56A5, OR56B1, OR56B4, OR5A1, OR5A2, OR5AC2, OR5AK2, OR5AN1, OR5AP2, OR5AR1, OR5AS1, OR5AU1, OR5B12, OR5B17, OR5B2, OR5B21, OR5B3, OR5C1, OR5D13, OR5D14, OR5D16, OR5D18, OR5F1, OR5H1, OR5H14, OR5H15, OR5H2, OR5H6, OR5I1, OR5J2, OR5K1, OR5K2, OR5K3, OR5K4, OR5L1, OR5L2, OR5M1, OR5M10, OR5M11, OR5M3, OR5M8, OR5M9, OR5P2, OR5P3, OR5T1, OR5T2, OR5T3, OR5V1, OR5W2, OR6A2, OR6B1, OR6B2, OR6B3, OR6C1, OR6C2, OR6C3, OR6C4, OR6C6, OR6C68, OR6C70, OR6C74, OR6C75, OR6C76, OR6F1, OR6K2, OR6K3, OR6K6, OR6M1, OR6N1, OR6N2, OR6P1, OR6Q1, OR6S1, OR6T1, OR6V1, OR6X1, OR6Y1, OR7A10, OR7A17, OR7A5, OR7C1, OR7C2, OR7D2, OR7D4, OR7E24, OR7G2, OR8A1, OR8B12, OR8B2, OR8B3, OR8B4, OR8B8, OR8D1, OR8D2, OR8D4, OR8G1, OR8G5, OR8H1, OR8H2, OR8H3, OR8I2, OR8J1, OR8J3, OR8K1, OR8K3, OR8K5, OR8S1, OR8U1, OR8U3, OR9A2, OR9A4, OR9G1, OR9G4, OR9I1, OR9K2, OR9Q1, OR9Q2, OTOP1, OTOP2, OTOP3, OXER1, OXGR1, OXTR, P2RY1, P2RY10, P2RY11, P2RY12, P2RY13, P2RY14, P2RY2, P2RY4, P2RY6, P2RY8, PACC1, PAQR3, PAQR4, PAQR5, PAQR6, PAQR7, PAQR8, PAQR9, PARVB, PCDH11Y, PCDH20, PCDHA10, PCDHA9, PCDHGA9, PCDHGC3, PCNX1, PCNX2, PCNX3, PCNX4, PDPN, PEDS1, PEDS1-UBE2V1, PERP, PGAP4, PGAP6, PHLDB2, PKD1, PKD2L2, PKDREJ, PLLP, PLPP1, PLPP2, PLPP4, PLPP5, PLPP6, PLPP7, PMP22, POLR1E, POPDC1, POPDC2, POPDC3, PPAN-P2RY11, PRAF2, PREB, PRLHR, PROKR1, PROKR2, PROM1, PROM2, PRPH2, PRRT1, PRRT2, PRRT3, PRRT4, PSEN1, PSEN2, PSENEN, PTAFR, PTCH1, PTCH2, PTCHD1, PTCHD3, PTCHD4, PTCRA, PTGDR, PTGDR2, PTGER1, PTGER2, PTGER3, PTGER4, PTGFR, PTGIR, PTH1R, PTH2R, PTPRO, QRFPR, RABAC1, REEP2, REEP3, REEP4, REEP5, REEP6, RETREG2, RETREG3, RGR, RNF103, RNF121, RNF130, RNF139, RNF145, RNF170, RNF175, RNF182, RNF185, RNF186, RNF19A, RNF19B, RNF213, RNF215, RNF217, RNF26, RNF5, RNFT1, RNFT2, ROM1, RRH, RXFP1, RXFP2, RXFP3, RXFP4, RYR3, S1PR2, S1PR3, S1PR4, S1PR5, SACM1L, SAMD8, SCTR, SEL1L3, SELENOP, SERINC1, SERINC2, SERINC3, SERINC4, SERINC5, SEZ6, SLC33A2, SLC35D4, SLC49A3, SLC49A4, SLC60A1, SLC60A2, SLC61A1, SLC66A2, SLC66A3, SLC67A2, SLC71A1, SLC71A2, SLC75A1, SLC9D1, SMG5, SMIM7, SMO, SPAG4, SPAG9, SPNS3, SSPN, SSTR1, SSTR2, SSTR3, SSTR4, SSTR5, ST7, ST7L, STARD3, STARD3NL, STIMATE, STIMATE-MUSTN1, STING1, STX17, SUCNR1, SV2A, SV2B, SV2C, SVOP, SVOPL, SYNDIG1, SYNDIG1L, SYNGR1, SYNGR2, SYNGR3, SYNGR4, SYNPR, SYPL1, SYPL2, SYS1, SYVN1, TAAR1, TAAR2, TAAR5, TAAR6, TAAR8, TAAR9, TACR1, TACR2, TACR3, TAOK2, TAPT1, TAS1R1, TAS1R2, TAS1R3, TAS2R1, TAS2R10, TAS2R13, TAS2R14, TAS2R16, TAS2R19, TAS2R20, TAS2R3, TAS2R30, TAS2R31, TAS2R38, TAS2R39, TAS2R4, TAS2R40, TAS2R41, TAS2R42, TAS2R43, TAS2R46, TAS2R5, TAS2R50, TAS2R60, TAS2R7, TAS2R8, TAS2R9, TBC1D19, TBC1D20, TBC1D32, TBC1D8, TBXA2R, TCIRG1, TEDDM1, TEX2, TEX261, TEX28, TIGIT, TLCD1, TLCD2, TLCD3A, TLCD4, TLCD4-RWDD3, TLCD5, TLR9, TM2D1, TM2D2, TM2D3, TM4SF1, TM4SF18, TM4SF19, TM4SF20, TM4SF4, TM4SF5, TM6SF1, TM6SF2, TM7SF3, TM9SF1, TM9SF3, TMBIM1, TMCC1, TMCC2, TMCC3, TMCO1, TMCO4, TMEFF2, TMEM100, TMEM101, TMEM106C, TMEM107, TMEM109, TMEM114, TMEM115, TMEM116, TMEM117, TMEM120A, TMEM120B, TMEM121, TMEM121B, TMEM125, TMEM126B, TMEM127, TMEM128, TMEM129, TMEM131, TMEM134, TMEM135, TMEM138, TMEM140, TMEM141, TMEM144, TMEM145, TMEM147, TMEM14A, TMEM14B, TMEM14C, TMEM150A, TMEM150B, TMEM150C, TMEM151A, TMEM151B, TMEM156, TMEM160, TMEM161A, TMEM161B, TMEM164, TMEM167B, TMEM168, TMEM169, TMEM17, TMEM170A, TMEM170B, TMEM171, TMEM174, TMEM175, TMEM176A, TMEM176B, TMEM177, TMEM178B, TMEM179, TMEM179B, TMEM18, TMEM181, TMEM182, TMEM184A, TMEM184B, TMEM184C, TMEM185A, TMEM185B, TMEM186, TMEM187, TMEM196, TMEM198, TMEM200A, TMEM200B, TMEM200C, TMEM201, TMEM202, TMEM203, TMEM204, TMEM205, TMEM209, TMEM212, TMEM214, TMEM215, TMEM216, TMEM217, TMEM218, TMEM219, TMEM220, TMEM221, TMEM222, TMEM223, TMEM225, TMEM229A, TMEM229B, TMEM230, TMEM232, TMEM233, TMEM235, TMEM236, TMEM237, TMEM238, TMEM239, TMEM242, TMEM244, TMEM245, TMEM247, TMEM248, TMEM253, TMEM254, TMEM255A, TMEM255B, TMEM256, TMEM258, TMEM259, TMEM26, TMEM260, TMEM270, TMEM278, TMEM31, TMEM33, TMEM35A, TMEM35B, TMEM37, TMEM38A, TMEM38B, TMEM39A, TMEM39B, TMEM40, TMEM41A, TMEM41B, TMEM42, TMEM43, TMEM44, TMEM45A, TMEM45B, TMEM47, TMEM50A, TMEM50B, TMEM54, TMEM60, TMEM62, TMEM63A, TMEM63C, TMEM65, TMEM67, TMEM68, TMEM69, TMEM70, TMEM71, TMEM72, TMEM74, TMEM74B, TMEM79, TMEM80, TMEM82, TMEM86A, TMEM87A, TMEM87B, TMEM88, TMEM91, TMEM94, TMEM97, TMPPE, TMTC1, TMTC2, TMTC3, TMTC4, TMUB1, TMUB2, TMX2, TNFRSF10A, TNFRSF10D, TP53I11, TPRA1, TRAM1, TRAM1L1, TRAM2, TRARG1, TSC1, TSHR, TSPAN1, TSPAN10, TSPAN11, TSPAN12, TSPAN13, TSPAN14, TSPAN15, TSPAN16, TSPAN17, TSPAN18, TSPAN19, TSPAN2, TSPAN3, TSPAN31, TSPAN32, TSPAN33, TSPAN4, TSPAN5, TSPAN6, TSPAN7, TSPAN8, TSPAN9, TTC39A, TTC39B, TTC39C, TTYH3, TVP23C-CDRT4, UMOD, UNC50, UNC93A, UNC93B1, UPK1A, UPK1B, UTS2R, VANGL1, VANGL2, VEZT, VIPR1, VIPR2, VMA12, VMP1, VN1R1, VN1R4, VTCN1, WLS, WNT2B, XCR1, XKR4, XKR5, XKR6, XKR7, XKR8, XKR9, XPR1, YIF1A, YIF1B, YIPF1, YIPF2, YIPF4, YIPF5, YIPF6, YIPF7, ZFTRAF1
